Paper: PMC8923009
Gene lists read by software from the paper's tables and supplementary files (Rummagene). Names were converted to human gene symbols, whatever the organism studied; row order is not kept.

Column: lqac020.nxml--Cluster_A
Caption: Covariance matrix for the time changes of differential expression (time-matched control) for 2**1**  List of genes in each covariant cluster (Figure 4). Cluster A mostly relates to energy metabolism, Cluster B is enriched with genes related to cytokine production, and Cluster C involves genes related to cell response to stimuli, including cytokinesTRIB1TRIM21TTBK2UBDUGCGUGT2B15UNC13BUSP18USP25USP9XZBTB32ZYG11A
Genes (28): OBSL1 NDUFA2 ATP6V0A1 CAT CPE ASB9 CFTR GLI1 NFIA BNIP3 KL CYP2B6 PNPLA4 ABCC3 ATP5IF1 CFD AKR1C3 NEBL AKR7A2 PAQR6 KCND1 DEFB1 HYAL3 ETFB NDUFB2 BNIP3L NDUFB8 COX7A2L

Column: lqac020.nxml--ClusterB
Genes (15): SCNN1A ROPN1 TGFB1 TFF1 RDH5 UQCRC1 THRA UGT1A8 RAB5B RAB13 SPA17 SVIP TLE2 S100A9 TIMP1

Column: lqac020.nxml--ClusterC
Genes (28): IRF8 CACHD1 CCR10 ELN BMP6 EGR3 CYP17A1 CRYAA FFAR2 HNF4G EGR1 INHA HSD11B2 B3GAT1 CD1A DUSP7 ERRFI1 GDF6 GPR132 DNER FOS ESR1 CCL4 CCL17 ARNT2 CXCR3 CTRC CCL3

Column: lqac020.nxml--Unnamed_3
Genes (24): THPO OR52K2 KISS1 KCNV2 NPR1 KCNF1 SIRPB1 KCNAB3 SLC18A3 KCNQ5 OR1S2 TNFRSF1B SRGN SERPINE1 ZNF14 TMOD4 NUMBL SPN LBP OR2A7 TWIST1 JUNB NR0B1 LOX

Column: lqac020.nxml--Unnamed_4
Genes (28): CCN1 ADAMTS3 AXL DHRS9 CCL2 CNTN6 CCR1 CCR7 DUSP1 AR ATF3 DUSP16 BANP CCL5 AHR CHUK CER1 CNN1 BRIP1 BACH2 CXCL5 DUSP2 CDK8 AZIN1 BCL3 DUSP10 DUSP4 DLL1

Column: lqac020.nxml--Unnamed_5
Genes (28): CXCL8 FOXO1 IL18R1 HLX GNGT2 HSD17B6 KCNA3 HTR3B FNDC5 FOSL1 HLA-C HLA-A IL1A FBXO6 EIF2AK3 HLA-B GATA3 IL1B JUN DUSP5 ID3 HERC6 INHBA HSD11B1 IL18RAP IFI16 IRAK2 IFIT5

Column: lqac020.nxml--Unnamed_6
Genes (28): NFKB1 NMI NFKBIA NID2 PPP1R15A LTB MT1G MAP3K1 NEXN MAN1A1 PELI1 PELI2 POU2F2 MED13 PPIF KRT14 NLRC5 KCNQ4 MAP4K3 KLHL20 NTNG2 PML POP1 NR1D2 PLEKHM2 MAP3K8 MT1H NR1D1

Column: lqac020.nxml--Unnamed_7
Genes (28): TLE4 TRAF2 RGS20 TNFSF9 SERTAD1 SAMD9 TICAM1 SAMD9L SIRT1 TRAF1 STON2 TNFAIP3 RIPK2 PPP4R4 RORA TNF THRB REL TNFSF15 STAG1 TNFSF13B PTPRR TLR1 SH2D1A SMAD7 SYT1 SMURF2 PRTN3

Column: lqac020.nxml--Unnamed_8
Genes (12): UBD USP25 USP18 UNC13B TTBK2 TRIB1 TRIM21 ZYG11A USP9X ZBTB32 UGT2B15 UGCG
